Paper: PMC11405054 (part 3 of 3)
Source: Rummagene, which extracts columns of genes from supplementary tables. Genes are given as human symbols even where the study used another organism, and not in the table's order.

Column: jci-134-174598-s224.xlsx-E_Overlap_in_Fibroblast_DE-100_Most_Down-Regulated_Genes_EGCG_Biopsy_vs_Control_Biopsy_Subsetted_Fibroblasts_Alveolar_Pathologic_Inflammatory
Genes (98): JUNB, PDLIM7, CCN2, RPL7, ACTA2, ACTG1, SLC25A6, BGN, FBLN1, CRABP2, PLPP1, TUBB, KLF4, ELOB, CCN1, SERPINF1, SERPINH1, MYL9, RPS17, MFAP4, SPON2, CEBPB, CAVIN3, IGF1, TNFRSF12A, MAP1B, CFL1, FTH1, P4HB, LGALS1, APOE, TCIM, HNRNPA0, RPL4, BEX3, ZFP36, TIMP1, POSTN, FOSB, DEPP1, CTHRC1, DDIT4, NFKBIA, ACTB, CD99, IGFBP5, MDK, RPS4Y1, COL6A2, SPARC, COL1A1, MFAP2, PLTP, RACK1, ASPN, EEF2, OGN, NNMT, PTGDS, NBL1, RPLP2, TUBA1A, GPX1, PPDPF, EGR1, MT2A, PFN1, COL1A2, THY1, ANXA2, OLFML3, FTL, KLF6, DUSP1, COMP, SFRP2, SERF2, IGFBP4, S100A10, ALDOA, TMSB10, RPL31, EEF1A1, KDELR2, HTRA1, LMNA, MT1X, PKM, CFD, LY6E, SELENOM, GAPDH, CTSK, TAGLN, MMP2, RHOC, RPL13A, COL3A1

Column: jci-134-174598-s224.xlsx-E_Overlap_in_Fibroblast_DE-100_Most_Up-Regulated_Genes_Control_Biopsies_vs_Donors_All_Fibroblasts
Genes (96): DYNLL1, MT-ND3, TIMP1, PLAC9, SCGB3A1, IGFBP4, SPARC, JUND, ENAH, ACTA2, HTRA1, H3-3A, IER3, ZFP36L1, COL14A1, MT-CO3, HLA-B, CCDC80, TPT1, COL6A3, GADD45A, ATP5F1E, MT-CO1, MT-ND4, LTBP2, CDH11, VIM, COMP, HLA-A, POSTN, COL5A2, BGN, GEM, CALM1, HSPA1A, G0S2, CAMK2N1, LGALS1, MT-CYB, PTGDS, MFAP4, ASPN, SCGB1A1, PMEPA1, ANXA2, CD81, APOE, SERF2, SELENOW, NFKBIA, SERPINH1, HSPA8, S100A11, B2M, HSPB1, PTMS, CD99, C11orf96, COL6A2, S100A10, MT-ATP6, SOX4, NBL1, COL1A2, LMNA, MMP2, SFRP2, HSPA1B, CTHRC1, VCAN, CD63, COL6A1, CCL2, SFTPC, FN1, LMO4, COL8A1, MARCKS, TMSB10, LUM, THY1, TAGLN, MGP, EGR1, A2M, TUBA1A, HSP90AA1, MDK, COL1A1, GNAS, COL3A1, IGF1, RPS26, PTMA, DNAJA1, DNAJB1

Column: jci-134-174598-s224.xlsx-E_Overlap_in_Fibroblast_DE-Overlap
Genes (35): COL1A1, SERPINH1, LMNA, APOE, ACTA2, HTRA1, CD99, ASPN, TAGLN, MFAP4, COL3A1, TIMP1, PTGDS, TMSB10, ANXA2, NBL1, MDK, CTHRC1, EGR1, COL6A2, BGN, TUBA1A, S100A10, NFKBIA, SFRP2, COMP, IGFBP4, COL1A2, LGALS1, POSTN, SERF2, THY1, SPARC, MMP2, IGF1

Column: jci-134-174598-s224.xlsx-F_AEC2s_DE-Up-Regulated_Genes_in_AEC2s_Control_Biopsies_vs_Donors
Genes (472): BMP1, TMEM41A, TAGLN2, SDC1, RRBP1, EFNA5, ARIH1, MT2A, SELENOT, ZBTB7A, CD36, GFUS, MDM2, IFITM3, TENT5A, FTL, SFTPA2, CEMIP2, XAGE2, GAPDH, TNC, CES1, TCEAL9, BBC3, NAPSA, FBLN1, FCGRT, SERF2, FXYD3, P4HB, GNAQ, CAVIN1, IFRD1, FOLR1, TNRC6B, MICAL2, AQP3, UQCR11, A2M, NICOL1, ARL4A, NECTIN2, SMIM30, SLC43A2, SCGB1A1, SNRPN, RPLP2, CD24, DAB2, DLC1, NFE2L2, IL32, CADM1, TYMP, ICAM4, PBXIP1, ODC1, TIMP1, ADRB2, CPEB4, SHISA2, COL3A1, ANXA2, RPL23, ATP5MG, PPP2R5C, AHR, LAMB3, GIPC1, PLCG2, RPS29, HLA-DQB1, TM4SF1, IGFBP2, RETREG1, CLDN2, SLC34A2, TRIR, CNKSR3, GNAS, HNRNPC, MT-ND3, PCSK1N, PATJ, HSPA6, CD44, NDUFAF8, CFL1, B2M, RHOBTB3, HSPA1A, ST6GAL1, TRIM2, HNRNPU, CCND1, ZFP36L1, SFTPD, ZC3H12A, MT-CYB, UBB, LCN2, LGALS3BP, SLC38A2, CCND2, CRIP2, ADAMTS1, AGR3, PHLDA3, MAN1A1, RPS27L, S100A9, RPL7, MT-ND1, TMED9, SFPQ, SFRP5, TUBA1A, S100A11, WSB1, MYL9, KRT17, C6orf62, JUN, OGA, SDCBP, HLA-DRB5, MYO1B, RPS20, LGALS1, EMC10, PPP1R14C, SYNE1, ELF5, MUC1, TANC2, MDK, EGR1, GJA1, TNFRSF12A, OST4, IFI27, VAMP2, ELOB, HHIP, CLU, JPT1, CXCL2, C1R, H3-3A, RPL41, PKM, GDF15, DUSP6, TUG1, CRIP1, EIF4A1, PTMA, MLEC, ADAMTS9, MT-ATP6, RPL27A, C1orf116, CFI, HAS3, RRAD, RPL21, CXCL17, CTNNB1, ZNF281, PTK7, VMP1, CXCL8, VIM, PPP1R1B, UQCR10, ABHD2, HLA-DMA, STOM, NDUFB8, HLA-A, BCL11A, CALM2, ADGRF5, PDLIM1, MT-CO3, C11orf96, TM7SF3, TAPBP, SELENOH, TNFSF15, ZBTB10, HSP90AA1, GPX1, MBNL1, FNIP2, CD151, CFD, TPM1, S100A10, TENT4B, TMC5, LY6E, ARPC1B, HLA-C, MSN, BAX, ITGA6, LASP1, CEBPB, APLP2, TLE4, DPYSL2, POLR2J3, C16orf89, FAM133B, TSPAN4, RRM2B, FKBP2, TMEM191B, DYNLL1, ATP5PO, ATF4, PDE4C, HLA-DRA, IRX2, TESC, SPINK5, CAT, KCNJ15, WFDC2, ATP5ME, CTSB, CITED2, CNPY2, CHI3L1, CAVIN2, RPS18, POLR2L, GRN, ANKRD11, SRSF3, AQP4, ACTN4, HLA-DPB1, NOP53, PID1, NDUFA11, BMP2, TENT5C, COPS9, VWA1, RSBN1, SLC6A20, ISCU, AGR2, CXCL1, ALPL, SORL1, PPP1R14B, KRT8, AQP1, LTBP3, TMEM63B, ATP5F1E, AFDN, ALKAL2, COL1A1, INTS6, PHLDA2, ANXA1, ARL6IP5, STING1, SELENOW, HLA-B, TCF7L2, SCUBE2, TPPP3, RPL23A, NNMT, KDM6B, MT-ND2, SELENOK, DBI, CALR, ID2, PTPA, BMP3, EPHA2, CELF2, IGFBP7, MT1E, IER3, HEXIM1, SFTPA1, CAMK1D, CDKN1A, MZT2B, LUC7L3, CD81, SELENOF, SLC12A2, GKN2, LMNA, ATXN7, GSN, YBX3, RSRP1, ATP5MF, JUND, BTG1, NEDD9, ANKRD28, MMP7, GADD45A, SERPINH1, TMPRSS2, TMEM213, PLXNB2, CCN2, TMEM54, LGMN, MT-ND4, SERPINA1, TOR1AIP2, TLE5, SFTPC, RPS17, SCGB3A1, RARRES2, FN1, CRYM, RPN2, KRT18, SELENOM, ATP5MJ, CTSZ, NSD3, ZMAT3, ETV5, CREBRF, KLF6, PHPT1, SCTR, SOX4, ATP11A, PTGDS, HLA-DRB1, SNX30, HLA-DOA, ATP5IF1, ACTG1, EIF1AY, BLOC1S1, IFI6, NFATC3, HNRNPH1, MGP, WIF1, DCN, SMIM22, RNASE1, ZSWIM6, SMARCA5, BRD2, NPC2, AREG, COMT, TMSB10, AGER, SAT1, LPCAT1, RPS4Y1, SELENOS, CACNA2D2, GAS6, DNAJA1, MT-CO1, IQCN, RPL31, ZFAND5, ZNF503, GUK1, ZC3H11A, NAP1L1, POLG2, C4BPA, CDC42, STEAP4, HLA-DQA1, HBEGF, CYBA, CDK2AP2, NECTIN3, RHOB, SSR4, BRI3, PON2, TRAM1, RCAN1, DHCR24, GADD45G, NDNF, HES1, TSPO, SLC2A3, CXCL3, ITGB6, GADD45B, CD74, TGFB1, ANXA4, BSG, MRPL14, VKORC1, OAZ2, TMEM59, DMBT1, CLN3, RASGRF1, C3, QSOX1, CD55, CST3, CTSD, DEPP1, CLDN1, CCN1, SCEL, CD59, KRT19, ATP5PF, ELOC, EFNB2, NFKBIA, ICAM1, ELOA, HLA-DPA1, CD63, RPL13A, HSPG2, ADIRF, LAPTM4B, RAB11FIP1, BMP4, PTP4A3, SPARC, CTSE, FOSB, PLD3, ERBIN, TMSB4X, BCL6, COL1A2, AGRN, RPS19, TCIM, MICOS10, HLA-E, NUCB1, RPS11, PPP1R10, NCOA4, ARHGDIB, APP, LUM, C5, MDFIC, ABCA3, CPM, DDX3Y, HTRA1, CLIC1

Column: jci-134-174598-s224.xlsx-F_AEC2s_DE-Down-Regulated_Genes_in_AEC2s_Control_Biopsies_vs_Donors
Genes (323): APOC1, ERG28, OXA1L, FMC1, EIF2S3, MAP3K20, CKB, GNG10, TMEM41B, ECH1, GSTA4, MRPS24, FCHO2, AFDN, PRDX5, WASHC3, BUD23, CAVIN1, NDUFB9, S100A4, EEF1B2, SLC25A3, UBE2V1, TENT5C, HOPX, RHOA, FASN, RAD21, MT-ATP8, SEPHS2, ROS1, MAP1LC3A, ATP5IF1, NDUFAF8, EEF2, AZGP1, CHPT1, ATP6V0C, OGA, RPL11, RPS5, BHLHE40, LPL, CREG1, CYC1, KRTCAP2, ATP5MG, NDRG1, TRAPPC5, PLAAT3, RPS21, DDX3X, TBC1D4, HMGCS1, NECAB1, DCXR, TTN, HYI, PLAAT4, FABP5, RPL7A, SLC25A5, MGST1, MCCC1, ZBTB20, SPART, MLX, EIF3F, PIM3, SQLE, MSMO1, ALKBH7, DNM2, CAVIN2, TENT5A, PEBP1, DUOXA1, AKAP13, ABHD5, CENPX, ZNF385B, JAK1, TRIR, MT-ND6, SDCCAG8, ATP5MC2, ARF5, LGALS3, H1-0, ATP5F1B, LIMCH1, BKGD, MID1IP1, NR1D1, ELOC, UQCRC1, SLC51B, ERLEC1, PRKAR1A, COX16, ELOB, ZFP36, ACAT2, SEC11A, NAXE, RPLP0, RTF2, SPTLC1, PSMA6, ATP5PB, BCAP29, DSP, MRPL38, IL34, SERP1, CYBRD1, MPC1, BTG2, BFAR, PIP5K1B, PPIA, FMO5, TMEM97, RPS13, MAOA, TCIM, RPL14, KLF13, POLD4, NR4A1, C18orf32, C1orf210, RACK1, EMD, EIF3K, MRPS15, SELENOT, TUT4, GEM, GNG5, CARMIL1, MIF, ARPC2, LTA4H, CNBP, SLPI, EIF4EBP3, H1-4, ATP5PF, SDR16C5, TOMM5, COBLL1, CNN2, RPS3, RHOBTB2, ACADL, FDPS, DESI2, MTLN, FAM177A1, TACC2, ENOSF1, REX1BD, KGD4, SELENOH, TSPAN3, TMEM245, INSIG1, BNIP3L, CCDC141, TKT, KRT7, CEMIP2, DEPTOR, C12orf57, RBM3, GLUL, BSCL2, NGRN, NPR1, NCOA7, HSD17B6, RPS10, SMIM30, SLC39A8, COPS9, ALCAM, HSD17B4, MYLK, ATP5ME, CCDC50, SERPING1, METTL26, SCNN1A, RPL17, EBP, MTHFS, SPTSSA, IFNGR1, FAU, BEX3, UTP11, CLDN18, SFTPB, FDFT1, DBNDD2, STARD3NL, RPL30, RPS4X, EEF1A1, IDI1, SELENOF, CYP51A1, ATP5MC3, ATP5PO, SELENOK, AFF3, SEM1, TSC22D3, DHRS4, PRDX6, SOCS3, ATP5MC1, NIPSNAP2, MRPS25, ATP5MK, TPI1, NECTIN2, MACROD2, SLC25A24, RPS6KA2, CISH, CYB5A, IMPDH2, CSF3R, PLA2G10, ATP5F1C, DNAJC15, RTRAF, SOD3, HMGCR, TFPI, MFSD2A, ETS2, NSD3, POLR3H, ALDH2, MCRIP2, C11orf98, MESD, NEBL, H3-3B, COX5A, SMIM26, RPS8, SELENBP1, ALOX15B, EHF, HNRNPU, SELENOW, NACA, NUDT16, RNASE4, PIGR, GUCY1A1, BTF3, PLA2G1B, TOMM20, GHITM, DUOX1, BDH2, SELENOP, SELENOS, GABARAP, ATP5F1A, TMEM35B, BLVRB, RPL10, GRINA, ATP5MJ, ATP5MF, MMP24OS, PHB2, TENT4B, RPP21, PAM16, PMM1, SERPINF2, NOP53, CTNNBIP1, SELENOM, PATJ, ID4, ERBIN, EIF3L, BCKDHA, STX10, ATP5F1E, CLINT1, IFITM1, MMP28, RAB5IF, TCEAL9, MT-ND4L, ATP5PD, SQOR, FN3K, FADS1, RPL5, PCBP2, SINHCAF, SLC27A3, ELOA, ACAT1, NME2, ATP5F1D, LSS, EEF1G, S100A6, BNIP3, FAM241A, TFCP2L1, RNASEK

Column: jci-134-174598-s224.xlsx-F_AEC2s_DE-Up-Regulated_Genes_in_AEC2s_EGCG_Biopsies_vs_Control_Biopsies
Genes (77): PCDH9, FADS1, MSLN, EEF1G, FMO5, CLINT1, HNRNPU, CCDC141, MAFB, NOP53, FLRT3, TPPP3, CYP51A1, HMGCS1, LRP2, PARP14, CEACAM6, ATP5F1E, LRRK2, FCHO2, SMARCA5, NME2, CHI3L2, ATP5IF1, ATP8A1, SYNE2, TTN, HLA-C, CRIP1, VPS13C, ELOB, RPL17, SLC39A8, SYNE1, STAT1, APOL6, NTM, ATP5MC2, TCIM, RNF213, MT-ND3, GOLIM4, PSMB9, MT-ATP8, CLDN18, HLA-DQA2, H1-4, PTPN13, BKGD, AFF3, PRKCI, AQP4, SELENOW, ATP6V0C, UTRN, BST2, GABARAP, DDX3X, GBP1, WARS1, FABP5, MT-ND5, ATP5MG, AKAP9, ROS1, DRAM1, ANK3, HLA-E, AHNAK, RFC1, IFI27, NRP2, RACK1, SELENOP, SCD, MT-ND4L, ADGRV1

Column: jci-134-174598-s224.xlsx-F_AEC2s_DE-Down-Regulated_Genes_in_AEC2s_EGCG_Biopsies_vs_Control_Biopsies
Genes (482): CLU, PGC, MALL, GRN, NDUFB7, LMNA, CAVIN1, CIB1, TMEM213, RPL15, ID3, CST3, TPM1, TMSB10, RPL29, RPS15, COL3A1, ATP6V0B, ALDOA, PCBD1, SSU72, EIF1, UBB, TSPAN4, TSTD1, CA2, GPX1, PEBP4, COX5B, CTSD, EDF1, SMIM30, EIF5A, RABAC1, COX7C, C12orf57, FKBP1A, TMEM63B, RPS16, DCXR, BAX, ACTB, DDX3Y, RPS20, ANXA4, ERH, UBA52, ID2, SNRPD2, SDC1, SERPINA1, UQCRH, KRT18, TRIR, CREB3L1, TNFRSF1A, FXYD3, SUMO2, PLAAT3, CYBA, C2, RPS19, VWA1, TM4SF1, MRPL33, GKN2, COX6A1, SUB1, DYNLRB1, RPS3, TPI1, CITED2, A2M, PLIN2, RPS18, C11orf96, RASSF7, FKBP2, ATP5PO, RPS7, ANAPC11, TMED9, SARAF, BRK1, CD63, SMAGP, XAGE2, ATP5MF, COX14, RPS28, ACTG1, BTF3, OST4, NIBAN2, EFNA1, ROMO1, ALKAL2, NDUFB11, CSF3, MANF, ERGIC3, EPHX1, BMP1, RPL31, MACROD2, UQCRQ, RBX1, TPT1, RPL28, RPS27L, LGMN, ELOB, SNRPN, ADIPOR1, RPL10A, GNG5, ATP5IF1, BBLN, ATP6V1F, RPS13, ATP5MC2, RPS2, AGER, ATP5PF, SNRPG, HSPG2, C16orf89, RPS17, RPL12, POLR2L, ARLN, NOP53, RPS23, SPINT2, CHP1, TNC, YBX3, ATP6V1G1, ANXA1, JTB, CD59, GIPC1, RHOB, COL1A1, RPS15A, VAMP8, AREG, HNRNPU, RPL24, PPP1R15A, NDUFS5, ZFP36, IFITM2, SMIM26, RPS27A, FKBP8, CACNA2D2, RPL36, HNRNPA0, RPS6, PDLIM1, PHLDA2, AQP1, ATF4, TLE5, CDK2AP2, SSR2, RPL39, CXCL2, SCGB1A1, ATP1B1, RAB25, LAPTM4A, C19orf33, MRPL14, HMGN3, ARIH1, RPL10, RHEB, C4BPA, KDELR2, NFKBIA, NR1D1, GDF15, IER2, SERF2, GUK1, SELENOF, RPL18, CHCHD2, RPS9, NDUFB9, S100A11, ICAM1, ARPC1B, CSTB, AQP3, DUSP6, RPL27A, MLF2, TMA7, RPL35A, PPIA, PPDPF, TXN, RPL34, FOLR1, CALM2, RPS25, LUM, QSOX1, MDK, ATP5F1D, FGGY, RPL36AL, BMP2, SELENOM, SERPINH1, CD74, CPB2, RPS3A, MT1E, RPL35, C19orf53, COX7B, CLDN7, BCL2L1, EI24, EIF1AY, TUBA1C, F3, MYL12A, EEF2, RPL4, PLCG2, RPS26, RPL8, ARF4, IFITM3, NAPSA, ID1, RPL38, TGIF1, DYNLL1, SSR4, SELENOW, GPX4, SHISA2, CCND2, BLOC1S1, HLA-DRB5, EPHA2, TMPRSS2, MICOS10, ICAM4, RACK1, SCGB3A1, TIMP1, TNFRSF12A, IFI6, HSPB1, DYNLT1, LSR, CD99, SOD3, MYDGF, PRR13, P4HB, NDUFA2, NDUFS8, RPL41, UQCR11, NDUFB2, SELENOK, RAN, ATP5ME, UQCR10, RPSA, PLA2G1B, GAPDH, IER3, RPL32, BLVRB, HP, SOD1, UBL5, LAMTOR5, DUSP1, COL1A2, PFN1, SUSD2, ATP5F1E, VAMP2, RPL13, ATP6V0D1, TOMM7, RPLP2, MRPL23, S100A9, MAP2K3, SEC61B, UBC, MYL9, RPS14, CKS2, COX6B1, STOM, ZC3H12A, SNX3, PCBP1, FAM3B, TIMM13, PID1, KDM6B, MYL6, ATP5MG, CD36, CSRNP1, PLD3, AGR2, SLC25A5, ARL4A, EGR1, GADD45B, JUNB, TMEM59, BCAM, EEF1A1, RPL6, CYP4B1, NICOL1, ISCU, RPS5, RPL23A, RAC1, CES1, FTH1, TUBA1B, PRDX1, GCHFR, PFDN5, RPS29, BRI3, NAP1L1, LY6E, BEX3, MGST1, EEF1D, CTSH, TMEM191B, MIEN1, SPG21, RPL27, ECH1, LAMTOR4, PTMA, RPLP1, COMMD6, RPL13A, H3-3A, RPL7, SDC4, WDR83OS, TCIM, MMP7, CDC42EP1, NENF, COX4I1, WFDC2, FAAP20, FAU, NDUFA11, COPS9, SNU13, MYL12B, SEC61G, FCGRT, MRPS21, SFTA2, RPL23, LGALS1, COXFA4, ATP5F1B, RPL9, CYSTM1, KRT19, CFL1, CYCS, SELENOH, COX8A, S100A10, AGPAT2, SLC25A6, FOSB, CXCL1, BAIAP2, CEBPD, COX7A2, ATP5MK, SAT1, RPLP0, MGST3, CUTA, NUPR1, NEDD8, GSTP1, COMT, GADD45G, HLA-DRB1, HLA-DRA, ATP6V0E1, MID1IP1, MMP24OS, BSG, BTG1, ANXA2, MT2A, ARL6IP4, H2AZ1, RPL14, RPS27, TRMT112, TSC22D3, CLIC1, OAZ1, CXCL3, RPL11, PNRC1, RPL21, MZT2B, NDUFA6, CHI3L1, CEBPB, PER1, PPP1R10, NNMT, TRAPPC1, SH3BGRL3, RNASE1, CDKN1A, LDHB, RPL26, S100A6, RPS11, FTL, HINT1, PEBP1, ATP5MJ, NOP10, MGP, SFRP5, RPS12, CXCL8, CIAO2B, LGALS3BP, DNAJB9, SFTPC, CNKSR3, DMKN, KRT8, PRSS8, RND1, TMSB4X, SULT1A1, RPL18A, ELOC, POMP, MPST, PRDX5, AURKAIP1, SOCS3, ERRFI1, NDUFAF8, NR4A1, ATP5MC3, DBI, NPC2, RPS4Y1, CD151, COX6C, RPL19, SPARC

Column: jci-134-174598-s224.xlsx-G_AEC2s_IPA-IPA_Upstream_Z-score_2_Control_Biopsy_vs_Donor_AEC2s
Genes (305): SPHK1, IL6R, PPP3R1, AGT, IPMK, NRG1, TGFB1, CREBBP, WT1, AGTR1, F2RL1, SYVN1, GLIS1, ETV1, SORL1, DCLK1, HMGXB4, WNT3A, MAP3K1, FOXL2, IL22, HGF, PTH, RGS4, CCL5, BRD4, CTSG, PADI2, FNDC5, CCN4, TNF, IL36A, ICAM1, MAOA, IL15, EDNRA, NOTCH3, EIF2AK2, IL1B, PRKCA, NQO1, KAT2B, PF4, STX18, NFKB1, CARM1, TGIF1, OLR1, MAPT, TREM1, CYP19A1, BID, TAC1, BMP2, RHOA, LIF, NCF1, GAST, ELL2, HRG, FN1, POSTN, IL5, SMARCA4, F2, SLC15A4, TNFSF12, SAMSN1, CDH11, NR1I3, JAK2, ANGPT2, MET, IFNAR1, CGAS, SMC3, S100A9, C5AR1, F2R, NOD2, TP53, FCGR2A, SMAD3, IL10RA, CXCL8, PLAUR, IL13, TWIST1, EPHB4, PIWIL4, SMAD2, PROM1, ING1, IGFBP2, CHUK, DOCK8, MAPKAPK2, PEX5L, MECP2, PDX1, GLI3, KLF6, MAPK14, RAF1, KITLG, IL17A, MALT1, CSF2, IL1A, PRKCE, IFNG, CASR, BMP4, SERPINE1, ETS1, IL4, CD44, SLC29A1, CCN1, MELK, RAC1, IGF1, CD2, CIITA, IL27, B2M, KIF3A, PRKCB, CX3CR1, NEK10, GATA6, TFEB, USP7, IKBKG, CIRBP, CXCL12, SDCBP, MKNK1, IL32, C9, EGF, IL1R1, ALB, CCN2, EPHA2, LCK, PCDH11Y, NFKB2, STAT3, TNFSF11, SQSTM1, NR6A1, TCF7L2, PLAU, PPP1R1B, NGF, SOX11, INHBA, SPP1, RAD21L1, IL21, CYP1A2, ERBB4, YAP1, NLRC5, ALOX15, ABL1, CDKN2A, CREB1, ITGAV, TGM2, C5, PIN1, F3, EBI3, IRF7, HMGB1, TLR3, TF, PLAG1, INSIG2, BTK, WNT1, TLR7, MAP3K5, BMP6, OSCAR, GPR151, OSM, LTB4R, SP1, MAP3K21, STAT1, ESR2, HOXD3, JUND, FGF7, MAP3K14, CYP46A1, ELF4, FGFR1, ZBTB10, IKBKB, MST1R, SELPLG, NFIC, STAG3, FGFR3, EPAS1, RET, P2RX4, GDNF, POU2F2, TLR4, IFNA2, FSTL1, EIF4E, HCAR1, CTNNB1, NFAT5, PIK3R1, LIN28A, SMC1B, TRAF3IP2, TICAM1, FOXO1, EDN1, RELA, CD40LG, IL2, JAG1, REL, TRADD, SRC, MFSD2A, STAT6, MED15, ALKBH7, NR3C2, IL6, IGF2, RRAS2, CAMP, HMGA1, GNA13, TERT, CCR2, FOXC1, FGF2, APP, EGR1, CEBPB, ILK, CHD1, VDR, DLX1, PTHLH, PDGFB, NAMPT, LMNB1, VEGFA, CDK9, MAP2K4, ETS2, MYD88, ROCK1, ELAVL1, CA9, PPRC1, ELOVL3, SEMA7A, GPI, RNF138, SMAD1, NFATC2, MAP2K1, CLEC4G, GDF2, PPP1R13L, EGFR, TFAP2A, DDIT3, NUPR1, PLAT, OTX2, IFT88, FGF19, RLIM, SLC22A5, HIPK2, NFATC1, BRD7, ATM, BSG, PRL, ADAM17, NPM1, IL18, EP300, JUN, STAT4, TGFB3, MAPK8, ATF4, MTA1

Column: jci-134-174598-s224.xlsx-G_AEC2s_IPA-IPA_Upstream_Z-score_-2_EGCG_Biopsy_vs_Control_Biopsy_AEC2s
Genes (313): LMX1B, FOS, EPAS1, TP53, TGFB1, NCOA3, CEBPA, LRRFIP2, TWIST2, ITGA11, MAP2K1, PRKACA, FOXL2, RELA, NUPR1, NFYA, HGF, REL, SORL1, NAMPT, STAT5B, PLA2R1, KAT5, XBP1, IKBKB, LMX1A, TLR2, IL17RA, PARPBP, AKT1, TERT, PIN1, BMP4, MYCN, SMAD3, MEIS2, KITLG, SMAD1, EDN1, GAB2, STAT4, INS, SOX11, GNA13, EXT1, CASR, RNF138, PRKCA, IL5, ATF6, ERBB2, SACK1A, EHMT1, MYC, IGF2BP1, ATM, STAT3, HNF4A, HNF1A, IL18, IL15, TNFSF13B, PRL, EIF2AK2, TRAF3IP2, CD36, PADI2, NKX2-3, IL33, AGT, HSPB8, FSTL1, CTSG, PTH, PIWIL4, FLT3LG, KAT2A, ATF4, TLR3, DCLK1, PRKCE, F2, GABARAPL1, S100A4, MAP2K4, P2RX4, EGF, FGFR3, GDF2, LEP, IL6R, GABARAPL2, EMD, CD28, GPR151, PF4, GDNF, GAST, IRS1, IL36G, NRF1, MAPK14, PALMD, IFNG, TLR7, TRAF6, NPM1, SLC2A3, NOD2, SPP1, EPHA2, MLXIPL, TNF, NFKB1, RETNLB, TEAD1, FGFR1, IRF2, SAMSN1, IGF1, MAOA, TREM1, CHD1, SEMA7A, JAG1, NTRK1, RELB, EIF4E, TLR9, NGF, EGR1, TLR4, PAF1, MYD88, PTGIS, PTPRJ, BTK, HES3, TGFA, IL21, TNFSF11, HRG, IFIH1, CAMP, CCL5, IPMK, CD14, CDH11, MTOR, F3, BID, STX18, LYL1, IL1B, PRKD1, DDB1, KLF6, HSP90AA1, SMARCA4, KAT2B, MEF2D, ACLY, JUN, SLC15A4, MYCL, HCAR1, IL6, IKBKE, GPER1, PPARD, SMARCD3, HOXA5, TNFSF12, FGF19, IL3, TGFB3, BMP2, PSME3, NCF1, NRG1, EDNRA, KDM8, OSM, FGF2, ETS2, TRH, INSR, UCP1, ANGPT2, IL10RA, EP300, NFE2L2, C5, TRIB1, IL1A, MAP3K8, TRIM2, IL17A, JUNB, IL4, ADORA2B, DLX1, PGR, MAP3K14, IL36A, TF, CDKN2A, STAT6, ARNT, CDK9, CD40LG, ELL2, DDX3X, CREB1, FOXO1, IL2, IL7, FOXO3, PLG, HSP90B1, TRADD, IKBKG, RAF1, GABARAP, CXCL12, CD38, ARNT2, MAP3K1, NFKB2, ECSIT, FN1, CHUK, MAPK7, IFT88, ESRRA, CAB39L, NFATC3, NFAT5, CXCL8, CCN1, TFEB, IL17F, TICAM1, PRKCD, CTSB, EPO, CD44, PITX2, BMPR2, ADAM17, LIF, DDX5, EIF2AK3, IL22, C9, CCL2, ZAP70, PKM, SOAT1, TSLP, HMG20A, SERPINE1, CEBPB, APP, GLI3, PPARGC1B, GFER, MAPK3, CSF1, ELK1, SP1, TNFSF15, BRD4, OMA1, OSCAR, CARM1, CSF2, RAC1, SRC, CD40, SOX4, SIGLEC8, SYVN1, PIK3R1, NFKBIZ, EGFR, INHBA, IFI16, PRMT1, STK11, ETS1, IL13, NR1I3, NFIC, PDGFB, CEBPD, MKNK1, MALT1, MAPKAPK2, VEGFA, YAP1, PTGER3, PRKCB, PLAG1, BMP6, HMGB1, F2R, LTBR, IGF1R, ROCK1, LCK, TCF20, MYO6
